Paper: PMC12398169
Source: Rummagene, which extracts columns of genes from supplementary tables. Genes are given as human symbols even where the study used another organism, and not in the table's order.

Column: 12014_2025_9556_MOESM1_ESM.docx-3-Supplemental_table_S4_Top_10_up-_and_downregulated_proteins_in_septic_shock_day_1_vs_controls
Genes (20): SERPINA4, MMP8, SAA2, TTR, GPLD1, COL2A1, IL33R, SAA1, HRG, SERPINA5, IGFALS, CRP, F12, COL1A2, COL1A1, IGFBP3, REG1B, PLG, CHI3L1, SPP2

Column: 12014_2025_9556_MOESM1_ESM.docx-4-Supplemental_table_S5_Top_10_up-_and_downregulated_proteins_in_pancreatitis_day_1_vs_controls
Genes (20): CHI3L1, CRP, SAA1, SAA2, SERPINA5, LBP, CNDP1, ADA2, S100A9, MMP8, CPA1, HRG, S100A12, FETUB, HGFAC, SERPINA4, F12, GSN, S100A8, IGFBP3
